Paper: PMC6010250
Gene lists read by software from the paper's tables and supplementary files (Rummagene). Names were converted to human gene symbols, whatever the organism studied; row order is not kept.

Column: pone.0199178.s002.docx-0-Gene
Caption: are reported for the coding regions of the longest transcript included in the captures (**S2 Table**)  Coverage of genes reported for the coding regions of the longest transcript included in the captures.Summary of the total coding bases, the total number and percentage of coding bases captured in all capture methods, and the total number of coding bases included in the analysis and the percentage of the captured regions this represents for each gene.(DOCX)  Click here for additional data file
Genes (21): VSX1, NFIB, COL4A4, COL4A3, IMMP2L, IL1A, MPDZ, RAD51, CAST, COL5A1, FNDC3B, TF, SOD1, FOXO1, SLC4A11, RXRA, RAB3GAP1, IL1B, IL1RN, HGF, BANP

Column: pone.0199178.s003.xlsx-Sheet1-Gene
Caption: Following variant filtering, 164 potentially pathogenic variants were identified across both cases and controls (**S3 Table**)  Summary of the potentially pathogenic variants identified and included in analysis.For each variant, the table presents the relevant gene, position, nucleotide and protein changes, the corresponding identification number in dbSNP, the prediction and scores from SIFT and PolyPhen2 (where D = damaging, P = probably/possibly damaging, T = tolerated and B = benign), scaled CADD score, minor allele frequency (MAF) for the ExAC non-Finnish European population and the frequency (freq.) and the number of alternate (alt.) alleles observed in the control and case cohorts in the present study.(XLSX)  Click here for additional data file
Genes (20): BANP, TF, HGF, NFIB, RXRA, FOXO1, SOD1, SLC4A11, VSX1, MPDZ, IMMP2L, COL5A1, COL4A4, FNDC3B, RAB3GAP1, CAST, IL1A, COL4A3, IL1B, RAD51

Column: pone.0199178.s001.xlsx-Sheet1-Gene
Caption: of the included regions. A complete list of the included regions is available in **S1 Table**  Summary of the regions included in analysis.(XLSX)  Click here for additional data file
Genes (22): RXRA, NFIB, HGF, COL4A3, SLC4A11, RAB3GAP1, BANP, IL1A, RAD51, SOD1, COL4A4, IMMP2L, CAST, IL1B, IL1RN, FOXO1, MPDZ, VSX1, COL5A1, TF, FNDC3B, GPC6
